Paper: PMC3712026
Gene lists read by software from the paper's tables and supplementary files (Rummagene). Names were converted to human gene symbols, whatever the organism studied; row order is not kept.

Column: 2396.pdf-5-Insulin_signaling_protein
Genes (29): OSBPL11, SNRNP70, VCL, FIP1L1, PXN, CSTF3, SF1, RABGAP1, RPTOR, PEA15, TCOF1, SH3PXD2A, PNPLA2, NF1, CAVIN1, PLVAP, ACLY, IRS1, PI4K2A, AKT1S1, PC, PDCD4, SCAF1, G3BP2, HDAC1, SRRM1, BCKDK, OSBP, EEF1D
